Paper: PMC9948093
Gene lists read by software from the paper's tables and supplementary files (Rummagene). Names were converted to human gene symbols, whatever the organism studied; row order is not kept.

Column: DataSheet2.xlsx-Supplementary_Table_S4-Supplementary_Table_S4_Commonly_differentially_expressed_genes_across_3_MAPT_mutations_BY-FDR_0_05; DataSheet2.xlsx-Supplementary_Table_S4-Unnamed_1
Caption: Click here for additional data file
Genes (11): EFNB1, SPP1, PRICKLE2, CALB1, CHRDL1, ST8SIA3, CELSR1, NRP2, FOSL2, NOTCH1, PLK2

Column: DataSheet2.xlsx-Supplementary_Table_S5-Supplementary_Table_S5_Genes_commonly_differentially_expressed_in_MAPT_p_P301L_MAPT_p_R406W_neurons_64_genes_BY-FDR_0_05
Caption: Click here for additional data file
Genes (64): OPRM1, EFNB1, NEFL, ZCCHC12, RCAN2, HS6ST3, DIRAS2, SCN3A, FOSL2, NOTCH1, PLK2, NRP2, NRP1, CACNA2D3, NEGR1, SPP1, RGS4, VSNL1, LAMA1, ZNF667, NSF, ANK2, CRYZ, DNM3, LHX9, PLCXD3, ST8SIA3, CNTN1, RAB3C, NAP1L3, AGRN, GREB1L, FGF14, PCSK1, ZIC1, CALB1, GLRA2, PGM2L1, CDH18, SPOCK3, SCG2, INA, NAPB, CHRDL1, NCALD, ATP1B1, KCND2, VWA5A, ALCAM, STMN2, PRICKLE2, CELSR1, SCN2A, SEMA3E, LRRN3, NAP1L5, OBSCN, GPR26, SYT4, ATP6V1A, BTBD3, CLCN4, ACSL4, ERBB4

Column: DataSheet2.xlsx-Supplementary_Table_S6-Supplementary_Table_S6_Gene_commonly_differentially_expressed_in_MAPT_IVS10_16_MAPT_p_P301L_neurons_973_genes_BY-FDR_0_05
Caption: Click here for additional data file
Genes (970): CD63, MMS22L, IPO4, RNF13, FER1L6, DOC2A, REEP5, PLCB1, CPZ, SERPINE1, TM9SF2, FOSL2, PLAGL1, SHC1, WDHD1, CENPE, ENPP2, INTU, SLC16A6, ARHGAP28, TPD52L2, CPNE1, MBNL2, PTHLH, SUSD5, TCF4, APLF, CPVL, CENPV, ARF4, GMPR, EHD3, DNAJB9, ATF7IP, ISLR2, CHST2, SLC39A8, PTGR3, KCNJ3, PROS1, SRGAP2B, MAB21L2, IL33, LRP6, PLAAT3, HEY1, PRTFDC1, CCN2, STT3A, PEAK1, RBPJ, LSR, NOTCH1, RASA4, CDCA7, SEZ6L, ASIC1, GPNMB, KDELR2, POLQ, RAB1A, LTBP2, GBP1, PTPRH, THOC2, FST, CRYAB, PROCR, SPX, ITGA2B, FDFT1, TMEM26, PIP4K2C, LMAN1, PLAC9, ATP6V0D1, PRSS56, MARVELD3, TRNP1, STAT3, PHIP, ADI1, LMCD1, ERRFI1, SFI1, HENMT1, EMP1, SCLT1, ELL2, PIMREG, TOP2A, DYRK2, PODN, RAB13, CDH12, DAB2, PTGER4, DCAF16, CHRNA5, SEC22B, EPB41L4B, MYL12B, LOX, TAGLN, VTN, TEX2, TFDP2, ELF3, PSMC2, CFI, CRPPA, NAP1L1, VDAC1, VPS13A, PON2, FBXO9, NGFR, RET, ERMN, KIF14, ACKR3, IGFBP4, OLFM3, UROD, TENM1, SLC43A2, PELO, GALNT10, TENT5C, ADGRA2, RRAD, LY6E, NIPBL, CEBPZOS, ATP6V0B, SYNPO, LDLRAD4, WLS, PRPH, IGF2BP2, WNT2B, HELZ2, BCL2, TEX261, CCDC149, COL25A1, ZGRF1, SCIN, UBR5, KCNJ2, B3GALNT1, PHLPP1, RFTN1, PTAR1, RUNX2, CRB1, CYGB, P4HB, NTRK3, SGMS2, APPL2, MSH6, CGNL1, H1-0, RRBP1, CEP97, PIEZO1, PIGW, XBP1, CTHRC1, ZNF638, ZBTB18, POU2F1, ATOSB, DENND11, L3MBTL1, TMEM263, TFEC, GBE1, PLK2, CREB5, BMP4, PRNP, CYP1B1, IVNS1ABP, NEDD1, ARMCX2, KIFC3, ITGB8, SLC30A2, ZNF66, C18orf54, CLK1, EHD4, TES, NANOS1, HTR2C, IL13RA1, LETM2, TRDMT1, PNPLA4, IQCJ-SCHIP1, RAD21, SLC34A2, SEC13, SYT17, RPE65, ID3, LAMB1, CPT1A, WNT4, CLDN19, KLHDC8A, ZNF253, METRN, CEP152, SLC25A4, SUN2, PXDC1, UBFD1, KDR, ARHGAP19, TRPM3, REV3L, PCP4, CCNH, CFH, PCYOX1, EFNB2, ZNF442, SPARC, MKX, NQO1, PMEL, NAIP, PLD3, DLL1, PTPRE, PRKDC, SAMD11, MYO6, TBC1D1, INPP5A, FGD4, PRRX1, TCTA, MKI67, MSL1, PCDHB6, GJC1, PILRB, ARCN1, IL1RAP, RMI1, ABTB2, TNRC6A, NKTR, ANXA2, POSTN, SLC35F6, VMP1, NEURL1B, PCF11, OTX2, MYO7A, CUL9, SEPTIN6, MSL2, BRCA2, SCAF4, HES6, SLC17A7, ZNF100, TNS3, SEC23A, NELL2, ARHGAP11A, FAM174B, FEZF2, TUBGCP3, ATXN7, HPCA, MCTP2, CENPC, TMSB15A, PTTG1IP, RBFA, GPRC5A, SERPINA3, TGFB3, KLHDC7A, NT5C2, ALG1, CLU, KCNAB3, ZMAT1, CDH6, RBM5, IGSF11, TMED10, INSYN2A, MEGF10, EIF4E3, TMEM131, MPC1, SREK1IP1, UNC5B, HES1, MFAP4, B3GAT2, KLF9, LRIG1, CCDC6, RASGRP1, ITPRIPL1, BRINP1, CNPY2, ARID2, HACD1, CELSR1, DAD1, PALM3, SERPINH1, LDHA, PAX6, FOXO1, MFNG, ATAD5, SLC25A43, E2F5, LRRC8C, ASPN, TCF20, OXCT1, TMEM214, RAB31, ST8SIA6, KCNJ8, SLC35F2, INHBA, PLOD2, SPEN, RNF135, MMP14, GPSM2, POTEE, COL3A1, ASPM, NUF2, HSD17B2, ZNF724, AGAP4, PLK4, ARPC3, SCML2, ADAMTSL3, TMEM208, EFNB1, RBM12B, BMP6, PREX2, DHDDS, INPP4B, ARHGAP24, NUP205, GPX8, TMEM117, DCN, POTEI, TMEM144, PRKCB, GLUD1, PDPN, RALGAPA2, RBMX, NTS, OSR1, SURF4, GPC1, NRXN3, SSR3, SLC26A7, HEY2, CEP295, EMSY, ALDOC, RARB, NR3C1, AGO1, EGFR, RUNX1, ACTG2, KCNQ3, TYR, CDH23, UBE2E2, VLDLR, TGFBR2, SRGAP3, FIGNL1, ALG3, LRP10, DMRTA2, FGFBP2, IFITM3, ZNF273, ZBTB33, CHCHD2, CMKLR2, ZNF141, SYNE2, SYN3, ACBD7, MACROD2, TOM1, SLC39A12, GFRA2, ETF1, ZNF558, ANKRD44, LAMA4, TBC1D9, ASCL1, GPR176, CD59, PLD5, PDE9A, SULT1C2, EMB, CIT, RBMS1, THOC1, P2RX3, SYNC, LURAP1L, CKAP5, BTBD17, PNMA8A, KRT18, KLHL14, RNF181, PGRMC1, NRARP, LBR, CLDN2, TRPV4, KNL1, TMEM45A, WDR76, ITGB3, JRK, CLPTM1, TSHZ2, WNT7B, UHRF2, ID1, FAM20A, ZNF107, YLPM1, NINL, ARL4C, MAPK4, ALDH1A1, HM13, CCNO, PDE3B, WDR27, ZNF718, STING1, ZFTA, H1-3, RGCC, COBLL1, SLC41A2, RBM47, SMPDL3A, STK32B, ZNF516, ACTA2, ITGB4, TRANK1, NEBL, CNGA3, THSD1, NUP153, C1orf122, DOT1L, CRLS1, MTHFD1L, KRT8, RIN2, FNBP4, FRMPD1, CDO1, KNTC1, PAXBP1, SPRY4, SLC4A5, MPPED2, SOCS3, MCC, CARHSP1, HIF3A, ASTN1, SMAD6, KCNIP3, COPZ2, MXRA5, WWTR1, ETS1, PTPRS, EPHA7, PSIP1, MEGF11, FANCM, YIF1A, HAUS6, SH3GL2, TM2D2, MXD3, ATP6AP1, LUC7L3, PTTG1, ADGRB2, ABLIM1, PALM2AKAP2, PLA2R1, MAML3, TBC1D5, PSMC4, PDZRN3, CHRM2, JMJD7-PLA2G4B, SLC5A7, PCNT, STRIP2, EFL1, STAT6, SH3D19, HMGCS1, LRATD1, PGAP1, OSBPL3, ZNF486, GHR, TLE1, GRINA, EMX2, DDX11, PGM5, EFEMP1, GALNT17, RBM20, CCBE1, FAT4, RHBDL3, GLIPR1, PRIMA1, ELK4, AGO3, PID1, GORASP2, OSBPL10, DSC1, COLGALT2, KCTD11, SND1, LRRC3B, CXCL14, APMAP, ROCK2, TRABD2B, HERC4, PPM1H, FIBCD1, HMGCR, OSMR, MVP, TMX2, AQP1, SEMA7A, CACNA1G, PDS5A, CYB5R2, FLNC, SOX5, CDK6, PARD3B, FRZB, UGT8, TTR, SETD5, LLGL1, ACAP3, GOLGA6L9, YEATS2, ASAH1, ZMYM1, THBS1, COL8A1, BLACAT1, BTG3, HDAC6, FLRT2, CWF19L2, SRPRB, SGO2, CCDC14, NR2E1, SOD3, SLC24A2, PHF3, CNTLN, PCDH7, CEMIP2, PDE2A, NPNT, IGFBP3, C14orf119, PLTP, INSYN1, ANXA3, IL1RAPL1, SPINT2, RTTN, COL26A1, RPS6KA5, WDR33, TNFRSF1A, CCDC80, KAT6B, SHISA9, TMEM119, SNCAIP, DNAJB11, BMPER, LMX1A, ZNF367, SPARCL1, PER2, PREPL, LIG3, IRF9, ABCC4, ZNF248, ADAMTS16, PRCD, TIFA, KCNJ13, CCL2, CD44, ANKHD1, CRYGD, SMCO3, ZNF503, PPIB, SEPHS2, PMM2, UNC5A, AMBN, FOXC1, CDK19, SEC61A1, ALX4, STARD9, TGFB2, FABP3, ALPK2, ARL4A, TMPRSS5, PDE7B, GSDMB, EPCIP, DENND4C, FUT9, HIC1, CALCA, BOC, ICAM1, GJA1, BET1L, ZFPM2, COLEC12, PRICKLE2, PDGFRB, PUM2, KIF15, SLC25A33, SFRP1, ST8SIA3, KIF20B, MET, COPG1, MAF, GOLGA8A, KIF26B, MED30, BAZ1A, MYL9, TH, SULF1, ARL6IP6, CEBPD, MMP2, TMEFF2, C7, DDIT4L, FOLR1, NEUROG2, ANXA1, POTEF, CRX, SLC35G1, ZNF227, SPICE1, KIF11, CHRDL1, CDC20B, FUCA1, ARHGAP10, FAS, RAB5C, RASSF9, TUBB, MYOF, VRK2, PSEN2, SEC24D, SLC2A1, CLTB, AAGAB, FBN1, TIMP3, SQSTM1, ADAM12, SPP1, TMEM44, S1PR1, SEC61B, PAPPA, IER3, TMED9, NSD2, NDST4, SLC7A8, ARL1, NRP2, PCDHGB4, EDNRA, GRAMD1B, SOX3, BNC2, P4HA2, P4HA1, CPLX3, FNDC3B, RBP1, HHIPL1, SUV39H2, PRSS23, PMS1, SOX2, NEFM, POGZ, GAREM2, UNC5D, ID2, RSPO2, PUM1, TCIM, LHFPL6, SPATS2L, ATRNL1, PDE4D, CIBAR1, UNG, PARM1, CNTN6, CCDC141, RBBP6, TSPAN2, SLC6A20, EGF, SMC4, RAB11FIP2, TENM4, CPA4, CREBZF, DDAH1, XPO1, ARSB, UBE2H, PCYT1A, COL14A1, FRYL, FBN3, ADAMTS5, KAZALD1, EYA2, TBC1D31, ST3GAL1, BUB1, SYNPO2, RSRC2, ASXL1, NUPR1, DMKN, CAST, SLC44A3, ANKRD28, ARHGAP33, CA11, ST6GAL1, SLC17A8, A2M, EFNA5, EGFL6, MTUS1, ZNF462, DNAJC3, MGP, SLC1A3, CHPF, SNRPN, CEP135, TMLHE, ZNF397, CADPS2, HECW1, ZNF609, SMC1A, LPP, GRAMD2B, DOLK, STOX2, TLCD4, EML1, FUCA2, ADAMTS15, CALB1, JADE1, RCOR2, VAMP5, ARHGEF25, RNF138, CENPH, BCL11A, CDC42EP5, SORD, PWWP3B, DDR2, HOGA1, FBXW4, SRSF4, COL12A1, CRISPLD2, CKAP2L, PDLIM5, CLEC19A, LEF1, STK17B, GLIS3, CLIC6, DIABLO, CDON, SKIL, DNA2, TMED2, RFC5, GNAI2, TPM1, ADAM19, LRP4, BCAP31, CANX, MYL12A, THAP9, HELLS, UBE2Z, SOX6, SERPINF1, PBK, ZC3H12C, ITGA11, MDM4, RAB11FIP1, LGALS1, FAM110C, RTKN2, GMNC, CALCB, SYT14, ASS1, SLC6A17, CKB, ADGRG2, MAGI1, SMOC2, CCNB1IP1, TLCD1, CENPF, AGPAT4, IGF1, LGR4, MATN2, EZH2, ATP6V1E1, HPD, PDE7A, CALCRL, FGF5, ISLR, LUC7L, RELN, WDR45, NGF, EFS, TAF13, PRRT2, PYGM, HOXA2, SULT1E1, EMX1, TPPP3, PPP1CB, CLSTN2, CBL, ALDH1A3, NLGN1, HDAC9, ITM2A, MED8, SDC2, IFI44L, CHIC2, FHIP1A, ARHGAP1, SEMA3B, MKLN1, SUGP2, SMPD1, IGFBP7, NFIB, ITPRIPL2, TMEM131L, SGPP2, EBNA1BP2, CXXC5, MBP, REXO2, C1S, RBM3, DOK5, DIP2A, ARGLU1, ZFHX2, SRGAP2C, SLC18A3, TM4SF18, RPN1, RACGAP1, COPB2, CLDN1, AP2M1, SEMA4D, MSX2, CARD8, PLEKHA8, TAC3, IGFBP5

Column: DataSheet2.xlsx-Supplementary_Table_S12-Unnamed_1
Caption: Click here for additional data file
Genes (271): PPIL1, LRP4, PLEKHG5, ST8SIA3, INSYN2A, EML1, NR2E1, CDH11, DOT1L, EMX1, SOX3, RASA4, PLCB4, GOLGA8O, DLL1, MLC1, INPP4B, TTC31, PLCXD1, DSTN, GPC1, MICAL1, B3GALNT1, DIO3, ST8SIA6, RCAN1, FGFR3, JRK, TPD52L1, XRCC2, MORF4L2, CECR2, WDR27, CARHSP1, AGAP4, OAT, NPTX1, L3MBTL1, CPNE1, STARD9, SST, MPPED1, KCNJ3, SPRYD3, LSS, DLG5, UNC5D, HSPA8, MAMDC4, MAML1, C1orf54, UGCG, SAPCD2, SNTG1, CNTROB, CALCRL, PRKAR2A, ITGB3, MXD3, JUN, ENDOD1, SPATA13, BDNF, FBN3, KCTD16, CPT1B, KIF18B, DLX2, EFNB2, PTPRE, RABGAP1L, KIF3B, JMJD7-PLA2G4B, RGS4, LFNG, WSCD1, BLACAT1, SALL1, ARHGAP33, FZD8, PASK, NINL, SFRP1, PREPL, TUBGCP6, CPSF4, PCDHAC2, DIP2A, CLK2, KCNA1, ALCAM, ATP5PB, SPON1, CACNA1G, GGA3, SARAF, EMX2, BRINP1, HIF3A, POLG, IGF2BP2, SEMA3C, HELZ2, MRPS33, ASIC2, CREBZF, VSNL1, DSEL, ABLIM1, LLGL1, BAZ2A, TENM4, COX7B, SFSWAP, ATP5F1E, SLC16A6, DMRT3, EFS, CDON, ADGRB2, DNASE1, CHRDL1, FAM228A, ATG16L2, INCENP, FANCA, KCNAB3, CELSR1, AK5, GRM7, NPHP4, CDK10, ZNF667, ARRDC3, ZNF740, ZNF646, H2AJ, SEC31B, PALM2AKAP2, DNM1, HENMT1, PRC1, PRICKLE2, CUL9, PRSS23, SOX21, TRHDE, CNTFR, SCG5, BLOC1S2, PLK2, ATP6AP2, TMCC3, NEBL, SNRPN, LPL, ADRA1B, GPR50, NBPF10, BOC, DCBLD2, SLC6A17, NDE1, PKD1, EIF4G2, SPARCL1, CKB, RCOR2, NOTCH1, PARP8, ARF4, FOSL2, DNMT3B, LUC7L, ATP6V1H, DDAH1, LPAR2, ACAP3, POU3F3, CEP131, REEP5, SEMA5B, CALB1, GPRIN3, SOX2, IQGAP3, EFNB1, GAL3ST4, ARL4A, AKAP5, ARGLU1, ETS2, GSDMB, ZNF516, PDE2A, CDH23, NRIP3, NCAPH, B4GALNT4, NPIPA1, RHBDL3, SNX30, HNRNPH1, GOLGA6L9, ATP6V1B2, PILRB, PPM1H, TBC1D3L, PAN2, PTPRS, KMT5C, TBC1D16, HSF4, VMP1, NRP2, QSOX2, RFK, DDX11, RELN, PROB1, RAMAC, SPSB4, ESPL1, NDUFB5, NEUROG2, TTYH1, CDH6, SALL3, BCAT1, FEZF2, SRSF4, GAREM2, PRIMA1, LRIG1, DOC2A, PHF21B, SEMA3E, TBCD, SLC41A2, C21orf58, PCDH7, ST3GAL1, PCNT, SPP1, GOLGA8A, ABTB2, PRNP, LGALS8, MCM8, DUSP6, SCG2, GAS7, RFTN1, NPIPB5, H4C9, EMB, LGR4, ATP6V1E1, ABCA2, CBX2, RNF14, GOLGA8R, RNF150, NETO1, BEX5, PRKAR1A, DMRTA2, NEFM, RAB1A, POMP, OXCT1
